Paper: PMC2603472
Source: Rummagene, which extracts columns of genes from supplementary tables. Genes are given as human symbols even where the study used another organism, and not in the table's order.

Column: mv-v14-2357.nxml--Gene
Caption: described in the previous section. Results are shown in Figure 1, Figure 2, and **Table 4**  Ratios of spliced to unspliced RNA in groups of control and splicing factor mutant cell lines for selected pre-mRNA intronsACTINGAPDHPRPF8RPGRZNF198APRTPLCdSKT11C3GAP2A1
Genes (7): GAPDH ZMYM2 RPGR RAPGEF1 PRPF8 APRT AP2A1
